Source: Rummagene, which extracts columns of genes from supplementary tables. Genes are given as human symbols even where the study used another organism, and not in the table's order.

Genes (31): ACIN1, ANAPC4, ANXA5, BEND3, CAVIN1, CHD4, FOSL2, HDAC4, HNRNPC, HNRNPD, HNRNPM, HSF1, NCOA2, NFRKB, PARP1, PCNA, PML, RANBP2, RPS11, RPS21, RPS3A, RPS6, SAFB2, SNIP1, TP53, TRIM24, TRIM28, UTP14A, ZBTB21, ZMYM4, ZNF106
Column: main.nxml--Protein
Caption: protein name, position of lysine, SUMO isoforms and sequence are presented in Table 1, **Table 2**  Peptides corresponding to SUMO target sitesIkBaP53Elk-1HDAC4ANXA5RANBP2PARP1HSF1NCOA2RPS21ACIN1HNRNPDANAPC4HNRNPCCHD4ZMYM4PCNAPMLRPS6TRIM28UTP14AZFP106WizRPS3ARPS11ZBTB21HNRNPMTRIM24BEND3NFRKBFOSL2PTRFSAFB2SNIP1TRP120

Paper: PMC4817105
